Paper: PMC9953674
Source: Rummagene, which extracts columns of genes from supplementary tables. Genes are given as human symbols even where the study used another organism, and not in the table's order.

Column: biomolecules-13-00355.nxml--Protein
Caption: a new hypothesis for a disease mechanism. The nine new instances are included in **Table 3**  Variants discovered in our bioinformatics analysisARAPOC-IIIAPOECRYMCSF1RFUSGluN2AGMPPBHBAHBBINSRHOSDHASMAD3
Genes (13): APOE, AR, CRYM, CSF1R, FUS, GMPPB, GRIN2A, HBB, INS, RHO, SCN2A, SDHA, SMAD3
